Paper: PMC12443487
Source: Rummagene, which extracts columns of genes from supplementary tables. Genes are given as human symbols even where the study used another organism, and not in the table's order.

Column: v1.xml-Table_1-Gene
Genes (9): ATG16L1, XBP1, TNFSF15, INAVA, PTPN2, CARD9, NOD2, LRRK2, FUT2
